Source: Rummagene, which extracts columns of genes from supplementary tables. Genes are given as human symbols even where the study used another organism, and not in the table's order.

Genes (523): APOC1, ETFB, CTSD, PCNA, U2AF2, CDK6, FN1, PA2G4, CLDN4, KRT18, CD74, CD14, CALD1, GBP4, STOM, TUBA1A, TIMP3, LGMN, PHKG2, LCN2, PLTP, NDUFS6, UNC93B1, ACADVL, CLDN7, HMGN2, ITM2C, ITGB1, MGAT1, PKM, HSPB1, CXCR4, RUNX3, FNBP1, TPP1, KLF2, ACIN1, HNRNPD, IL2RG, APLP2, MAFB, TLE5, PIM2, TIGIT, DDIT4, MVP, IFI30, CXCL12, CORO1A, MYL9, FLNA, SH3BGRL3, APOE, PLD3, MT-CO2, BCAP31, B9D2, CRIP1, SPARCL1, SELENOS, NLRC5, OGT, P4HB, COX7C, VIM, ZAP70, IRF1, CTSS, SRSF5, CCND2, STAB1, CCN2, ELF3, GNB2, GZMH, HSPG2, CD163, GRN, USF2, VPS29, TXNIP, LAPTM5, GOLM1, CD63, TPI1, MZB1, KCNMA1, RAMP3, CALHM6, GRK2, PLEC, HLA-DMB, MMP14, CALM1, TUBA1B, XBP1, SSBP1, PLAUR, CST3, SIVA1, CD247, DUSP2, CD4, GLUL, ADA2, SLC25A6, COL6A2, COX5B, CKLF, HSP90AA1, SLPI, H3C8, LAIR1, POU2AF1, CSK, BTF3, CYBB, STMN1, H3C2, PRKAR1A, VWA1, TIMP1, APRT, TCN2, RHOC, COX6C, LDHA, PDGFRB, H4C3, SPARC, BTG1, HNRNPUL1, GBP5, NHERF1, ARF6, HLA-F, EVL, ARPC4, TUBB, IL2RB, TCF4, NDUFB7, BGN, MIF, STAT2, HSP90B1, CMKLR1, LILRB4, S100A4, PTPRC, EPAS1, PRF1, NONO, ZFP36L2, HCK, CD93, HMOX1, CD81, POM121, COX6B1, COL18A1, LILRB2, GNLY, C1QC, SNRPA1, SPINT2, ACTN4, SLCO2B1, SCPEP1, UBB, SPTBN1, ICAM1, LCP2, PTPN1, FKBP5, CNN2, EIF3C, CCL19, LMNA, SNRNP70, HLA-DQA1, NNMT, PML, CALM3, MSN, MT-CO1, CD68, WARS1, NDUFA13, TCIRG1, ID3, TNC, WIPF1, NKG7, ATP2A3, DNM2, PFN1, TNFRSF14, KCTD12, SRGN, FGR, CCL2, DHX15, GCDH, THBS1, MT2A, LAMP1, LGALS3BP, PARK7, HLA-E, CEBPB, TACSTD2, MAF, CCN1, CDC37, BANF1, CHMP3, A1BG, C1QA, BST2, PPIA, FUS, KCNAB2, MCL1, PLSCR1, CTSB, ITGB2, BAX, CYBA, H2AX, SSNA1, RNASET2, CTSL, MCAM, LITAF, COX8A, PRKCH, CD79A, HSP90AB1, ATP6AP1, COX4I1, CCL18, C11orf96, CST7, OXR1, ATP6V0C, GUSB, FSTL1, PTPN7, PFKFB3, IL32, IGFBP7, H2AZ1, BTG2, NPC2, ANXA5, C1QB, CD38, PSME2, CD19, CCL8, ATP5ME, TMC6, PLVAP, IGLL1, BUB3, GZMB, ENO1, ZEB2, APP, CIITA, SRSF6, SFPQ, CD2, RBCK1, YBX1, PSAP, S100A6, RASA4, B2M, C1R, LAMA4, CD59, ATP6V0B, ENSA, IFI27, TMSB4X, LGALS9, HLA-DPA1, FCGR3A, LCP1, EIF4H, MDK, RBM8A, IFITM1, C2, PTPRCAP, RNF213, ATP5F1B, MED15, GM2A, YBX3, H3C10, ATP1B1, TAGLN, CD99, COL6A3, UNKL, ZYX, ILF3, SNRPD1, CD53, CD3D, EIF4A2, ARHGDIB, PSME1, LAMB1, S100A8, HLA-DRA, VWF, ATP5IF1, S100A9, HERPUD1, PSTPIP1, IGFBP5, LY6E, ATP6AP2, VSIG4, IL10RA, ORMDL3, NDUFA11, SUN2, YWHAZ, NR2F2, TBC1D10C, ARPC1B, CTSZ, NUDC, PDE3B, COL4A1, ARRB2, GZMK, HSPD1, DERL3, ENG, GAA, MUC1, TYMP, SMARCA4, CCL5, TAP1, HLA-DMA, BRI3, EIF5A, YY1, TNS3, APOL1, CTSW, GNB1, IRF8, CXCL9, PSMB9, IFI6, IFITM2, RBMX, HMGA1, HAVCR2, HLA-DQB1, ATP6V1F, BOLA2, PTK2, CD3E, HCST, ANXA2, RACK1, COL1A1, ITGA4, WDR1, CDKN1A, ARPC5L, ATP5F1D, EHBP1L1, STX4, NCF1, LDHB, NDUFA1, LMNB1, JUND, SERPINA1, PKN1, PTEN, DUSP1, CD52, PRKCSH, TCF3, CD44, YWHAQ, WSB1, ATP6V1B2, GTF2I, ELOB, KRT19, EMP3, MS4A6A, HNRNPM, KRT6A, GPX1, PLEK, FCER1G, JAK3, VAMP5, LTB, LAMTOR4, A2M, COL4A2, LGALS1, HLA-DQA2, ACTA2, NR1H3, NUP210, CAPG, CD7, PPP1R9B, GADD45B, GZMA, COL6A1, GRB2, GNAI2, TAP2, HMGB2, LRP1, TGFBR2, AQP1, LYZ, SEMA4D, PECAM1, HSPA8, SAT1, CTSH, CCL3, SYVN1, GBP1, COX6A1, CSF3R, TNFSF13, ACSL1, CD40, SOD2, CALM2, CD37, IGLL5, ASAH1, C1S, TNFRSF1B, GABARAP, NFKBIA, CSF1R, MARCKS, GNAS, EIF4A1, PFKP, TAF15, SRSF7, RAC2, UBE2S, ITGAL, CSF2RB, SRSF2, MYH9, SQSTM1, ITM2B, CREG1, VMP1, TIMP2, TGM2, H2BC5, SPI1, SERPINH1, IL22RA2, COL3A1, GSTP1, PCGF6, U2AF1, AP2S1, TPM2, HMGB1, COTL1, GAR1, FCGRT, ALDOA, TMSB10, CANX, ZFP36L1, SF3B1, NDUFA3, DNAJB1, COL1A2, KRT8, IDO1, SPOCK2, RHOB, MDH2, CTBP1, AIF1, PIGR, CSNK2B, SNRPF, CTSA, TAPBP, HLA-DPB1, FGL2, SERPING1, VAMP8, NCR1, PRDX1, MYL6, NPDC1, TYROBP, AKT2, STAT1, PVRIG, CCL4, JCHAIN
Column: 41375_2026_3118_MOESM2_ESM.xlsx-Supplementary_Table_S5-Unnamed_6

Genes (459): SRSF2, CTSL, FCGR2A, S100A10, GBP5, PGK1, ELOB, BST2, S100A9, SLC2A6, ENSA, CD40, ZFP36L1, SH3BGRL3, ADAM8, FGR, COX6A1, MCL1, SF3B1, VAMP8, APOE, RTN4, PIM1, TCIRG1, TNFRSF14, LCP1, MYH9, PKM, IL1B, ARF1, C2, C1QB, SRSF6, DUSP2, IFITM1, CSF1R, LY6E, SBNO2, CIITA, AQP9, MMP9, GZMB, STX4, CEBPD, DNAJA1, CXCL9, CSK, NUDC, MAFB, GUSB, VAC14, RGCC, B4GALT1, GAA, COX5B, RNASET2, CCL3, GSN, IL10RA, SNRNP70, DISC1, VSIG4, KCTD12, LAPTM5, MT-CO1, MS4A7, HCK, MS4A4A, FCER1G, SRC, GRK2, SIGLEC1, NPC2, HLA-DQA2, EIF5A, ATP5F1B, TAPBP, DAPK1, COX4I1, PRDX1, SLCO2B1, WARS1, CSNK1G2, MYL6, TUBA1A, PPP1R9B, AP2S1, COTL1, MT1E, PSAP, SNX6, CSF2RB, CD44, RNF144B, NCF2, UPP1, CKLF, FCGRT, PSTPIP1, GSDMD, MS4A6A, STAB1, ITM2B, GNAI2, RASA4, CAP1, WDR1, SQSTM1, PLTP, PPA1, CXCL12, RUNX1, ZEB2, ALDH2, CSF3R, CCL2, AIF1, CD4, NKG7, MVP, CHI3L1, TAP2, ADCY7, MARCKSL1, LGALS2, RHOA, ATP6AP2, SLAMF1, AKR1A1, LAMP3, LDHA, CTSH, BCL2A1, BTG2, HLA-DPA1, PSMB9, TSPO, KIFC3, CDKN1A, BASP1, CYBB, SOD2, CD82, CALHM6, PLAUR, CNN2, GBP4, TNIP1, NR1H3, PSME1, APLP2, TLE5, FOS, SRSF7, CST3, ICAM1, CEBPB, CTSA, PLK3, ZC3H12A, NDUFA3, NDUFA1, CD68, B9D2, COX8A, TMSB10, LILRB2, CTSZ, HLA-DRA, PSMB10, RAB5C, MT1F, SPI1, HCST, SELENOS, CD274, VAMP5, STAT2, C1QC, GSTP1, CAPG, ENO1, ITPR2, ACIN1, TAP1, GPNMB, HLA-DQA1, PTK2, TYMP, TCN2, PRKAR1A, P4HB, PTPN1, CXCL2, LGALS3BP, MKNK1, CD48, ALDOA, EPN1, SNRPA1, DNM2, LITAF, PSME2, BTG1, NDUFA13, FCGR3A, TIMP2, CHST11, CD63, EIF4A1, IRF1, RGL1, LHFPL2, SIRPA, SERPINA1, CD163, SLC11A1, CCL19, IL32, SERPING1, IFI30, IRF8, ANPEP, RACK1, MT1X, ARHGDIB, SIGLEC10, GNB1, ADA2, TUBB, CD74, TUBA1B, CAMK2D, DRAM1, H2AZ1, LMNA, MAF, CLU, LILRB4, ALOX5, GPX4, CXCL8, TIMP1, APOC1, LAIR1, DPP7, HLA-DQB1, PCGF6, H2BC5, PYCARD, IL1RN, HLA-G, ITGB2, S100A4, S100A8, TYROBP, SAT1, VMP1, HSD11B1, GCH1, IFI27, CCL8, FNBP1, CD72, CSF2RA, FCN1, ACADVL, DDIT4, CXCL10, RAP2B, ZFP36L2, TXNIP, AOAH, CD83, CTSS, TNS3, HMGB1, GNS, PFN1, BOLA2, SLAMF7, NLRC5, XCR1, DSE, NAMPT, NCF1, MSN, RHOG, MT1M, BRI3, LIPA, CYTH4, GABARAP, CNPY3, RNF19B, ARF6, ISG15, VEGFA, RBM47, ATP6AP1, CD93, PARVG, VPS29, ASAH1, DPYD, HMGA1, LGALS1, GBP1, CXCL1, ANXA5, TRAF3, HNRNPD, HMOX1, CCR7, ATP6V0C, LYN, OXR1, CHMP3, CTSD, PTGER4, ID2, FUCA1, SNRPD1, CYBA, KDM2B, DBI, TMSB4X, FES, IRF7, MT1H, HLA-DPB1, TALDO1, C1QA, GM2A, CPVL, UCP2, ABI1, LRP1, BLVRB, CD99, H2AX, CCL4, CREG1, IL18BP, G0S2, TNFAIP3, LIMK2, ACSL1, ATP6V1F, EVL, PAK1, IDO1, H3C10, KCNMA1, BCAP31, SRSF5, ARPC1B, TNFRSF1B, CALM2, RNF213, MT1A, PLSCR1, TPI1, ANKRD22, MED15, STOM, CSTB, YWHAZ, SLC1A3, STAT1, PTPRE, SOCS1, SGK1, H3C8, ZFP36, TNFSF10, SOCS3, NFKBIA, PLAU, VASP, H4C3, CCL5, GNB2, FGL2, FYB1, SCPEP1, B2M, LCP2, CANX, IFI6, SLC25A6, PHKG2, MT2A, HLA-DMB, TPP1, UNC93B1, CD14, VIM, MMP14, SRGAP2, H3C2, VSIR, ARRB2, TRAF1, GLUL, WSB1, NPL, GRN, ZYX, DUSP6, CXCL16, LGMN, IRAK1, LAMP1, PFKFB3, SAMHD1, PTEN, S100A6, SRGN, MT-CO2, SLC25A37, HLA-E, IER3, GADD45B, ITGAX, CD81, LYZ, EHBP1L1, PGD, AGTRAP, FLNA, DUSP1, CCL18, CORO1A, SDCBP, MT1G, COX6B1, CTSB, PLEK, PLD3, AP2A2, SLC2A3, MARCKS, ANXA2, MIF, CCND1, FBP1, IFITM2, GRB2, CADM1, JUND, CMKLR1, SLC39A8, A1BG, MSR1, CRIP1, CLEC4E, PTGDS, BMPR2
Column: 41375_2026_3118_MOESM2_ESM.xlsx-Supplementary_Table_S6-Unnamed_6

Genes (950): JCHAIN, GLUL, TNF, IL1B, CD151, FOSL1, GNLY, SH3BP5, EIF2AK3, AXL, IGFBP5, CD83, AQP1, OSMR, DACH1, CCNA2, NFAM1, SYNPO2, GZMA, CDH13, SH2D1A, CD37, ID1, SORBS1, LIF, ASAP2, HSD11B1, BACH2, GZMH, MT1A, UBE2C, CCL22, NCK2, NDRG2, NNAT, PRKCD, CD8A, DES, TK1, PXN, IFI30, CST7, LRP5, IL7R, MZB1, C1QC, CKAP4, TCL1A, HAND1, AKT1S1, MYH11, NPL, TNFRSF17, JAM2, ABLIM1, FUCA1, PTPRK, AKT3, PDPN, GJA1, CD24, SEC11C, PSMD10, NRP1, ADM, ICAM2, CASP10, IDH1, FLNB, NR4A3, VPREB3, CCL2, HSPA1A, CXCL11, LTBR, AIF1, EGR2, DHRS3, S100A12, SHC1, NR1H3, TPD52, IL1RAPL2, ITGA1, ANGPTL4, ADAMTS17, TCL1B, CCL4, EGR1, SH3PXD2B, TUBB, GZMB, OSCAR, RAMP2, SFRP2, LAMB1, PTPRE, SLC2A6, CDK1, SLC25A37, MDM4, NOS3, SNAI2, H3C2, CCL3, P2RX4, FCRLA, CTF1, SERPING1, KIFC3, DCN, EPB41L5, IL1RN, COL3A1, CMKLR1, TLR10, IFITM2, F13A1, CD52, CCL14, LFNG, CFB, FN1, NFATC1, LIMK2, CD300E, TFEB, MTUS1, ENAH, SNX9, DERL3, CST3, TLR6, CXCR5, CXCL14, CCND1, CFD, EMP1, TNFAIP3, JAG2, PRNP, LAT2, FUT4, CPVL, BCL3, IL11RA, NUSAP1, GADD45B, TAL1, HEG1, TNFAIP6, MT1M, PRDX1, PLEC, LRP1, MYO1B, MT1H, NTN4, IGF2, CCN1, CTSZ, CD59, TGM2, COL6A2, ACTN1, BLNK, OLFML2B, APOE, SLC39A8, PDGFA, SIRPA, PVR, FCER2, IL34, MEF2C, CDKN1A, CACNA1C, CEBPA, CTSH, ATF3, RBM47, LHFPL6, PSAP, TJP1, CD9, SOCS1, ADIRF, SDC1, SCPEP1, STAB1, KYNU, DYSF, JAG1, BCAM, EPHA2, CTSL, RAMP3, TM4SF1, NPDC1, STMN1, PALM, RGS5, IDO1, CCR6, FBLN1, A2M, OAS3, BCR, GRK6, MMP12, IFIT2, SEMA5A, PLD4, DOCK9, PHLDA2, CD180, SRC, IL31RA, HECW2, MDK, IER3, MAGED1, FZD6, CPE, TLR2, CXCR4, COL18A1, BCL6B, EHD4, ARHGEF18, UVRAG, MAF, PLAU, UBE3B, DRAM1, CDK6, BTG2, SELL, CX3CL1, MMP2, MAP1LC3A, KDR, CEBPB, RCAN1, TACR1, ARRB1, CHI3L1, MCM3, RNASET2, RGS16, RNF19B, HHEX, MFAP3, PITPNM2, COL1A1, LILRB2, C1QA, SERPINH1, ELP1, ICOS, HK2, PODXL, BASP1, RASGEF1B, FBXO44, MYCT1, MAPK11, ITGA5, CLEC6A, MT1G, INHBA, AGPAT4, RAP2B, SPRY4, CTCFL, NUAK1, WNT10A, CPLX1, RAPGEF5, ANKRD22, COXFA4L2, KLHL3, IGFBP7, CD4, HLA-DOA, MT1E, PDE3B, OLR1, CCDC88A, KIF22, IL27, CD5, EDN1, NCKAP1, APLNR, TYROBP, SETBP1, LAMC1, CCN2, PHKA1, LST1, PIK3C2A, MARCKS, SESN3, SPARCL1, INHBB, APOC1, BCAR1, PROCR, SLC40A1, HBEGF, ZDHHC21, FCGRT, ASAH1, P2RX7, THBD, BCL2, CDC20, PPP1R15A, ACSS1, FSTL1, TOM1, GABPA, PTTG1, CMIP, CXCL2, NFIB, TPP1, CENPF, KLF4, ZNRF1, CCL7, STXBP1, TOP2A, GAS6, PDGFRB, RIPK2, NOTCH3, MMP14, AMOTL2, ADAM15, CDH5, CD93, COL4A3, ADGRF5, S100A6, APOL1, PCNA, FCN1, FCRL5, SCARB2, FOXM1, TLR4, NUPR1, LILRB4, DOCK1, AGRN, FPR1, CD72, COX7A1, CD63, ID3, ADAMTS9, TBX21, PIK3C2B, ANP32B, NPAS2, TNFRSF9, CD40, ELOVL7, IGF1R, ACP5, CTSS, PTPN6, MCEE, UBE2T, ROBO4, HLA-DMB, MT2A, PPIF, MT1F, NPFF, TMT1A, WNT7B, PBX1, RAB27A, PTGDS, RAPGEF3, MKI67, SIPA1, ZBTB20, MC2R, GIMAP7, TEK, DNASE2, SPIB, PKP3, CR2, TNFRSF13C, ECI2, PLA2G7, C5AR1, SPSB1, CCDC122, NAV2, SEMA4B, DSE, XKR6, RNASE1, CSF2RB, PRF1, TNFRSF13B, COL1A2, CD99, CTNNA1, H4C3, VWA1, GGT5, LAMA5, PAX5, POLD4, FCRL2, HELLS, EGLN3, LAPTM5, FBLN2, SELENOW, MYL9, LTK, LAMA4, GNG11, LILRA1, CA2, EPAS1, BTLA, CD36, CSF1R, ALOX5, ALDH1A1, TIMP1, KLRC3, COL6A3, SPC24, IGLL5, FCGR3A, WIPF3, WSCD1, BANK1, HES4, CD14, SIGLEC1, LIPA, PNP, FKBP11, APLN, ITGB4, UBE2J1, CLDN1, CTSD, IL12RB2, LY86, CXCL10, H3C8, SPOCK2, LUM, FOXF1, CNR2, HAMP, IFIT3, ADGRG6, PXDN, MARCKSL1, VSIG4, GRN, PECAM1, FZD4, VAMP8, ITM2C, ROBO1, NCAM1, FBP1, NAMPT, BGN, RORA, ISG15, TUBA1B, CTSW, FOLR2, SOX4, CD74, PNOC, PROS1, CD209, XBP1, AP3M2, CEBPD, C1S, CDKN1C, CLEC4A, TIMP3, PCDH17, PELI2, SVIL, MMP3, SLCO2B1, CERS4, SMAD9, LAIR1, VCAN, ACVRL1, LPAR5, SOD2, PDCD1, VEGFA, IFNG, ANGPTL2, RSAD2, IL2RB, COL15A1, LOXL2, CXCL6, HCAR3, ZBTB16, PDGFB, MAPK8IP2, NCOA2, VAT1, RNF144B, S100A14, SELP, TREM1, DPYSL2, POU2F2, TFPI, CREB3L2, SEC31A, DGKA, HMGB2, BAG3, PTGIR, YWHAQ, TIMP2, ITGA7, CD79B, TRMT1, UPP1, CYP1B1, CSNK2A1, TIGIT, CSTB, DIPK2B, CD80, CD19, PLK2, GCDH, LGMN, S100A8, EPHB4, PLVAP, LGALS3BP, NECTIN2, MAFB, NNMT, SERPINE1, MS4A6A, POSTN, GABRB2, ITGA6, IL16, IMPDH2, ZG16B, C11orf96, CDT1, ITGB3, TNFRSF25, COL5A2, APBB2, SPINT2, C1QTNF1, RET, GOLM1, MYH9, ARRDC4, FBN1, SYVN1, SNCG, RRBP1, TNFRSF12A, G0S2, PTGS2, LAMP3, STING1, ACSL1, CTTN, SCARF1, SNX2, NID1, H2BC5, CCL19, SPTBN1, AURKB, FFAR2, COL5A3, STX7, CD244, GNA15, LAPTM4B, CD22, RARRES1, FOXC1, TYMP, PLD3, WASHC4, ITGAM, TNC, EFNB1, SLC11A1, MFGE8, MTF1, ACTA2, CLEC4D, SPP1, SULF2, C1QB, ENG, TRPC6, GNA11, GUCY1B1, TIPE1, LMNA, BEST1, RHOC, ZNF304, MEOX1, CREG1, MEFV, NDRG1, COL4A1, SLC25A17, OASL, PLAUR, CD27, BLK, MYO5B, ITGAV, TDO2, LRRC32, FPR2, BATF3, TPM1, DUSP6, NCR1, HLA-DOB, CXCL9, HLA-DQA1, NBL1, TYMS, MMRN2, ICOSLG, CYBB, OLFM1, HDAC9, FLT1, NKG7, TCF7, EMP2, PLA1A, ITM2B, LDLR, MS4A1, FOXP1, HSPG2, ADAM28, CD1D, HES1, TGFBR2, ST6GAL1, BCL11A, GPNMB, EFNA1, SERINC5, SH3TC1, VWF, EMCN, PLK1, CHMP7, CALCRL, ERG, MYO1E, HLA-DPA1, RASIP1, HLA-DRA, KCTD12, PLTP, BCL2A1, F2R, ASS1, PTAFR, COMP, RASA4, PIM2, TMEM63A, BACE2, CPEB4, LILRA3, CENPM, ACKR1, COL6A1, TCN2, CXCL1, HRH2, KCNMA1, HCK, PFKFB3, UBE2S, SPARC, APP, PDPK1, ESAM, CLDN5, RGCC, IL32, PALMD, NES, SELE, LMO2, APOLD1, CD163, TPX2, PLSCR4, RLF, PHGDH, FABP5, MAP1B, BEX3, CD34, TBXA2R, TUBB6, CXXC5, COL4A2, TP53INP1, IL18, SLC7A11, MCTP1, GUCY1A1, LYZ, CD33, TRAF5, HERPUD1, SPRY1, MS4A4A, MSR1, KLF2, OSM, KCNJ8, ETS2, RASAL2, NRGN, IFI27, ZWINT, PLEKHA1, LDB2, NOTCH4, CFI, PRKCZ, NEIL1, ITGA3, S100A9, RRM2, ORAI2, ITPR1, MCAM, LYL1, GSN, SAT1, LAMB3, PLXNA2, KPNA2, ATP6V0C, ADGRL4, TGFBI, PIK3R3, INPP5D, IFITM1, CYGB, MRC1, TEAD2, IL6, CCL8, TPM2, CEMIP2, RASGRP2, CD68, GREM1, BLVRB, PDLIM1, NCOA7, FCGR2A, CR1, AQP9, PLPP3, LSR, CLEC5A, ANPEP, H3C10, DEFB1, RAPGEF4, GRK3, ANXA2, CSF3R, IL1R2, LGALS1, OSBPL10, NPR1, CAV1, CCNB1, MFAP4, FGL2, SERPINF1, ADGRL2, TAGLN, FPR3, CRP, LDLRAP1, SPHK1, CFH, COL5A1, YBX3, AHR, AQP7, IGLL1, POLR3GL, IFI44L, THY1, CALHM6, MMRN1, PTGR1, ZBP1, CTSA, RHOB, PTGES, ADGRA2, SLC44A2, NAV1, PDK1, CXCL8, NLRP3, NCF2, KCNJ2, CCR7, RNF130, DUSP1, CTSB, ITGB2, HLA-DPB1, FHL1, TSPAN7, WWTR1, PLAC8, C2, SERPINA1, AFP, FCER1G, BIN1, CD79A, CD274, MSRA, NOD1, CAVIN2, S100A16, NME1, POU2AF1, TIE1, MGLL, THBS1, MGP, CLEC4E, IRAG2, PTPRG, CXCL12, UPK3A, UBE2D4, LEF1, MSRB3, LHFPL2, SELENOP, COL12A1, INSR, EIF1AY, MAP4K2, RNASE6, ADA2, RERE, SASH1, CLIC4, TNFSF13, LMNB1, GATA2, CXCL16, CD276, LTB, FYN, DNM3, TCF4, NR2F2, CALD1, IRAK3, GAA, EPB41L4A, HMOX1, GM2A, ITGA9, PAPSS2, SLAMF1, CACNA2D1, LCMT1, MCEMP1, C1R, ZNF521, HSPB1, CLDN4, ANGPT2, PTPRN, SOCS3, H2AZ1, ZIC2, SAMD3, SEL1L, SOX17, GRB10, PRDX4, HIP1, IRF8, PFKFB4, C3, LILRA5, GJC1, IL3RA, MT1X, CLEC10A, HVCN1, ARHGAP15, WARS1, SPI1, CLEC14A, FOS, SERPINB1, NPC2, MTA3, ITGAX
Column: 41375_2026_3118_MOESM2_ESM.xlsx-Supplementary_Table_S7-Unnamed_1

Paper: PMC13713596
